Source: Rummagene, which extracts columns of genes from supplementary tables. Genes are given as human symbols even where the study used another organism, and not in the table's order.

Genes (6): KRT40, MAPK10, PHYHIPL, CERK, GUCY2C, ALK
Column: gkm317.nxml--Intragenic
Caption: total of 21 NCLI loci in the May 2004 freeze of the human genome (hg17)(**Table 1**)  Human NCLI loci and insertion site characteristicsC3ORF1–KRT40ALKMAPK10PHYHIPLGUCY2CCERK

Paper: PMC1920257
